Source: Rummagene, which extracts columns of genes from supplementary tables. Genes are given as human symbols even where the study used another organism, and not in the table's order.

Genes (158): POTEF, PEDS1-UBE2V1, ARID5A, FAM220A, SEC14L5, CTSH, NFKBIE, SDSL, TXN, MYO15A, BMP4, NAV2, MTLN, DNAH12, ADAMTS17, EPPK1, THBS1, POLR1G, TMEM184A, SH3PXD2A, APOLD1, FAM13A, SCARA3, GPR173, FRMD8, SLC2A3, CACNA1S, IKZF4, ZNF223, ZBTB7C, MAPK14, ABCF2-H2BK1, H4C16, TENT5C, ZNF69, CLIC5, LRFN4, PHETA1, MYO1A, TSHZ2, HOXC6, ZNF440, LAPTM4B, CAVIN2, TAGLN, GSK3A, MFAP3, KRT16, HCFC1R1, TP53INP1, NAT14, B3GALNT1, LOC128125816, CBS, CPLANE2, RBM43, SLC44A2, ATAD1, YPEL2, NIPSNAP1, ZNF292, EBPL, PLTP, FAM47E-STBD1, MRFAP1, GPAT2, ZNF423, NEB, ZBTB37, FAS, LOXL2, SLPI, IL10RB, CAB39, NUPR1, AKR1C1, CD55, STEAP3, DNASE1, GMFG, IGSF9B, POPDC3, PRICKLE4, TMEM158, ACER2, PPFIA4, FLG, RGS16, TIPE1, TRIM39-RPP21, COXFA4L2, HIPK2, FGFBP1, JRK, TNS1, VSIR, CAPS2, ZBTB43, TBXT, TENM2, DGAT1, RC3H1, PBLD, EDN1, PRF1, LOC102724560, FMC1-LUC7L2, CYP27A1, ALPK3, LIX1, PHGDH, GASK1B, FGA, GRK4, NUDT16, GOLGA6L7, CCDC81, CHURC1-FNTB, CHAC1, PLAAT3, PRICKLE2, CYTH4, SSC4D, ZNF618, RTL5, DNAJC22, DRAM1, BMF, IER2, SPAG8, ZNF589, DENND1C, GRAMD1C, ATP2B4, STIMATE-MUSTN1, CPLX2, SPX, KLF15, TTC39C, CORO6, MAB21L3, FGFRL1, FILIP1L, H3C6, MUC6, RIN2, SELENOM, HSPA6, MSRB3, AHNAK, IGFN1, PPP1R18, LRRC8D, TEX19, PAQR4, CCDC33, HNRNPA1L2, YIPF6
Column: sj-xlsx-1-tct-10.1177_15330338221145994.xlsx-Sheet1-gene_id
Caption: sj-xlsx-1-tct-10.1177_15330338221145994 - Supplemental material for Multi-omics Analysis of the Role of PHGDH in Colon Cancer  Click here for additional data file

Genes (159): SLPI, SH3PXD2A, SLC44A2, TRIM39-RPP21, ACER2, MFAP3, SDSL, CCDC81, CCDC33, ZNF440, HIPK2, PLAAT3, DNAH12, AKR1C1, FAM47E-STBD1, CACNA1S, PBLD, GMFG, MYO15A, FAM220A, MSRB3, EBPL, TMEM158, TAGLN, DGAT1, ARHGAP11B, APOLD1, LAPTM4B, FAS, PRF1, CTSH, RGS16, CAVIN2, LIX1, NEB, KRT16, HNRNPA1L2, CD55, PHGDH, GSK3A, SEC14L5, FAM13A, GASK1B, BMP4, POTEF, SPX, CPLANE2, ZNF618, ZBTB37, FLG, H4C16, STIMATE-MUSTN1, DNAJC22, GRK4, SPAG8, PHETA1, IER2, IGFN1, RC3H1, DIABLO, TEX19, NUDT16, PPP1R18, DNASE1, HCFC1R1, FRMD8, B3GALNT1, NIPSNAP1, IKZF4, COXFA4L2, STEAP3, GRAMD1C, GPR173, YPEL2, FGFBP1, RTL5, TSHZ2, CYP27A1, TP53INP1, TENT5C, H3C6, AHNAK, ARID5A, MAB21L3, JRK, PRICKLE2, GOLGA6L7, TIPE1, TENM2, DENND1C, ATP2B4, NAT14, TTC39C, FILIP1L, PRICKLE4, CPLX2, ADAMTS17, ZBTB43, ZNF69, TBXT, SSC4D, CORO6, MTLN, POLR1G, SELENOM, NUPR1, RBM43, BMF, ZNF423, FGA, TMEM184A, MUC6, CBS, KLF15, LRRC8D, DRAM1, YIPF6, LRFN4, SCARA3, IL10RB, LOXL2, CLIC5, KLRC4-KLRK1, CHAC1, CYTH4, ZNF292, VSIR, CHURC1-FNTB, MYO1A, POPDC3, MAPK14, ABCF2, MRFAP1, GPAT2, CAB39, IGSF9B, ATAD1, NFKBIE, ALPK3, FGFRL1, TNS1, NAV2, PEDS1-UBE2V1, HSPA6, CAPS2, HOXC6, AHRR, PLTP, PAQR4, ZNF589, THBS1, TXN, EPPK1, ZBTB7C, EDN1, FMC1-LUC7L2, SLC2A3, PPFIA4, RIN2
Column: sj-xlsx-1-tct-10.1177_15330338221145994.xlsx-Sheet1-gene_name
Caption: sj-xlsx-1-tct-10.1177_15330338221145994 - Supplemental material for Multi-omics Analysis of the Role of PHGDH in Colon Cancer  Click here for additional data file

Paper: PMC9896097
